Source: Rummagene, which extracts columns of genes from supplementary tables. Genes are given as human symbols even where the study used another organism, and not in the table's order.

Genes (221): RDH13 GOT1 STUM IGSF8 ARFIP1 PRR36 ARRB1 TM9SF2 VGF SLC4A10 TTLL12 GSTM2 PCYT2 AIMP1 CCS ATP2B3 APOD CNN3 DDT CDS2 REEP1 CACNG2 DYNC1I2 DDAH2 MCCC2 GRK2 CNTNAP1 CXADR OLA1 MARCKSL1 ATOX1 CEP170B PRNP CD63 PRSS3 PDCD6IP STX16 CCT4 TUBA4A MIF RBMX STMN1 IGLON5 KIAA1549 CCDC22 PLPPR4 ATXN2L SCN2A BKGD PCNP SUMO2 CAMK2B UROD APEX1 NUCB1 USP47 SNU13 PDE1B MMS19 CLTA UBE3B ME3 RPL28 CADM2 DTD1 NDUFB8 BPNT1 SLC25A13 STRN HYI OSBP MAP4 DYNC1H1 DCTN5 APOA1 SF1 SNCA FAM171A1 CPOX CLU TONSL USP8 PTPRA ACAA2 GPM6B GPR158 ADAM23 PSAP RRM2B PBXIP1 KCNQ2 CTSB ALDH3A2 TCP1 NME1 AKR1C3 FYN STRN4 PSME1 RPL10 HPRT1 ACAT1 RIMBP2 THY1 VPS4A SDF2 BTBD8 MAPRE3 ALB SLIRP RAPH1 PSMC4 PPP2R5E SEC16A EIF4B SHANK1 STMN3 DBT PRXL2A AGAP3 ADAM22 TMEM14C CDC42EP4 LYRM4 LONP1 DAB2IP SYNJ1 ARPP19 H2BC26 GPRIN1 PSMC6 WASF3 PSMF1 LSAMP DBN1 NRGN L1CAM CCK STXBP5L GNG13 ISCA2 CBARP RSU1 SOD1 PKIA TIMCC CAMK2G PPP1R12A SARS2 LGI1 WDR82 MAP2 EIF4G1 COL18A1 MAP7D1 SPART GNG7 PURB PPM1E PRKCB PNP FLII CAMK1 PPT1 PPP1R2 C8orf82 SGIP1 PPFIA2 FERMT2 DCTN1 PCSK1N CAMSAP3 DCTN4 VKORC1L1 COASY RPL6 NFASC SCARB2 CASK EPB41L3 CHMP5 RPLP2 ASTN1 STOM RELCH NSF BPNT2 PRR7 CCDC177 ACLY BCAP29 TRMT10C PRDX3 SH3GL1 MAPK3 SNAP29 THADA CAMK2A RAPGEF4 SPRYD4 DCD PPP4R4 USP11 ANXA6 COX5B PDE4D PRKCE GUCY1A2 ATP2A2 TCEAL3 MTHFD1 ARL1 HDDC2 CDH10 SHISA4 APOA2 MTTP TUBB4B IDI1 PLPBP SF3B3
Column: EPI-66-2538-s002.xlsx-S4-Genes

Genes (316): P2RX7 SDHB PRKAR2B ATP2A2 S100A11 HSDL1 PDCD5 SYNGAP1 WDR44 GNAI1 SCOC SRGAP3 EPRS1 TERF2IP UBE2M TOLLIP CD81 BCKDHA GSTP1 ATP6V1E1 UQCC2 NDUFB5 COG3 SUB1 DDX6 DYNLRB1 LAMTOR1 SLC2A1 PPFIA2 ACO1 CAP2 RPL27 TRIM36 STX12 RMDN1 ACTB BPIFB1 PDE12 S100A4 PRKACB LARS2 RUFY3 APBA1 RTN3 STX1B NIPSNAP1 ERO1A ACY1 DCTN1 BLVRA ARFGEF3 DOC2A ATP2B2 COPB1 SCO1 RAB21 SEPTIN7 CACNB4 PSAP LYSMD2 SLC4A1 PRRT2 CACNG8 INCENP GFOD1 MAPK15 SLC12A5 ATP5PD TUBB FLII KRT2 MTOR IGSF8 GABRA3 MTRES1 RALA EIF4G2 SYNJ1 ACSBG1 NDUFA12 KCTD12 EIPR1 GNPDA1 XPO1 ANXA3 VPS16 CD47 PAM16 VBP1 XAB2 TP53I11 RAP1GAP2 MT-ND6 EEA1 EDC4 KATNAL1 PSMD14 DCTN2 BZW1 CTNNB1 SH3BGRL3 CRACDL DPYSL3 ATP6V1B2 UBA1 PNMA8B ERP44 PNPLA6 ACOT13 SEPTIN8 PSMC4 USP7 PPFIA3 SRP54 RAB8B NAA25 RTN4RL2 NAPA AP4E1 TSLIG3B BAG3 MIEN1 GC PPP2R2A REN JPT1 DST RCAN1 KIF20B HBG2 VKORC1L1 STK32C EPS15L1 C3 LZIC CIBAR2 KCNQ2 SEC22B NAAA MT-CO3 ACBD7 KIAA1217 NAP1L4 NCS1 SVIP SOX17 AK2 IMPA1 RPL35 HBG1 THY1 HSPA13 COX7B PPM1E CD63 PRNP CAMK1 SMYD5 NUF2 ATP5PF SPART NCAPG VPS33A PDE1A TUBB4A MYLK CMPK1 AHSG ABCF3 MYH10 MT-ND5 PRUNE2 WDFY1 CALB1 FKBP3 TMOD1 LMNB1 RAB7A CLUH AIDA HIBCH PDLIM5 UFC1 BCAS3 NRN1 TPM1 ACYP1 QARS1 SYNGR1 MTMR9 NUDCD2 ASMTL GPM6A PPP1R7 BAG6 UBLCP1 STX16 RPS15A NDUFA2 DPP6 CACNA2D2 EIF2AK2 HSPB8 HPCAL1 SAMHD1 CDH2 STX4 TNS1 SPTBN2 EHD3 MAP7 SDF2 NFU1 PC KRT10 UBE2V1 TPD52 RAPH1 APOA4 TRIM2 PACSIN1 PPP2R5D USP15 ANXA7 APLP1 GPC1 SEC31A PTP4A1 GNA11 RPL31 LAMP1 ATP2B1 STX1A HYCC2 G3BP2 DDAH2 PRKCG KRT5 NDUFA7 PPP1CC ATP1A1 NTM STX7 SH3KBP1 SLC25A46 RAB5B PHYHIP GNB2 HTRA1 HSD17B12 DGLUCY TIMM13 CADM2 RPS15 ACTR1B AKAP5 GAK H1-10 PGK2 F8A1 DYNC1LI1 STXBP3 GALE MMS19 DDRGK1 MYO6 PTPRN2 GSPT1 PTPRS TIGAR NAPG ACAN COPA PIN1 SKIC3 RTN1 TSNAX TSC22D1 NCK2 CDK5 RHBDD2 GGCT PPP1CB ZBTB21 CCT4 MYO1D REEP5 CD200 SND1 SPTBN1 CAT FLT1 SHANK2 DLG4 PSMD2 PADI2 C8orf82 MTHFD1 HPCAL4 UBAP2L RMND1 TMEM205 ZNF318 EPB41L1 TTC7B PRRC2C BRSK2 TRIM28 SPTAN1 RPS5 HDHD2 DYNC1H1 PSMD8 ARF4 RARS1 CAMKV
Column: EPI-66-2538-s002.xlsx-S5-Genes

Genes (313): LXN MAP2K1 ABLIM2 GART ATAD1 SUGT1 HERC4 LRRC40 SNCB IGSF9B FAF2 PSMF1 VPS29 SNAP29 RASAL1 ATPAF1 PPP2R1A SDHAF4 SEC23A LYRM4 PLXNA1 FKBP8 FXYD1 VDAC2 ARHGDIA PCBP1 AVL9 USP15 SERPINB6 SYT12 VGF C1QBP DSTN KPNA6 MTCH2 AP1G1 WDR41 PSMB7 GC ATAT1 SCAI STRAP CALR GPI CAP2 RTN1 SERPINC1 PFKP CDH11 YWHAB PITPNB ATP6AP1 UQCR10 UBA6 AARSD1 PRXL2B TF RAP1GAP NFS1 FBXO2 ALDOC EXOG GFOD1 APOA1 BRAF LRPPRC SLC25A11 SMAP1 USP14 SUCLG2 COPS2 KIAA0513 PRDX5 OTUB1 EIF4H CPNE6 ABR SDHC GSK3A OPTN TAF2 BPHL SNX27 BCL2L1 SERPINB9 SNX30 SOD1 CRYM COPS7A RARS1 MADD CTTN MT-ND6 PPP1R12A TMEM65 GSPT2 TAGLN3 APOH SDHD CPNE4 MOCS2 NRXN1 UBA3 GRIPAP1 ADAP1 PHF24 DLD STXBP5 ALB ATOX1 RABGGTA CAMSAP2 MTHFD1 CRBN SAMM50 ERO1A MTMR1 MAP2 STXBP1 CALB1 ADD1 SHANK3 FARP1 COX17 FSD1L UQCRH GRIA3 CHMP5 HBG1 KARS1 PI4KA CACNA2D1 HSPA4L FGA PPM1F DMTN FDX2 KIF2A EPB41L1 PSMD8 EFHD2 APOB MAP4K4 ARL6IP1 BKGD BAIAP2 WDR13 HPX COPA EPN1 VPS26B APOA2 UQCC1 ANKS1B GPX4 HNRNPA3 COQ8A ETFA YWHAH UPF1 DLGAP3 CCT3 GNB2 APOA4 RANBP6 YWHAQ COQ10B AGPAT3 TLN2 GPRC5B SLC32A1 TFG VDAC3 CYBRD1 SLC7A5 SLC2A13 MAP7D1 SH2D5 GPM6A SCP2 OPCML FGB EFR3B CTNND1 PHYHIP TOMM40 MAPRE3 SYT7 SEC14L2 ABCB1 RHEB RCAN1 PSMC6 URM1 YJEFN3 TTC39C GLS2 GFM1 CPLX2 GSK3B RAP1GDS1 LACTB PTPA PPP1R9A SLC25A4 CDK5 DNM1L DPP6 SLC25A27 TNPO2 ARL1 PPID UNC13A SERPINA3 TIMM8A BCKDK GUCY1B1 POMGNT2 MOXD1 RAN IARS1 CZIB RTCA ADAM23 PPM1E AP3B2 PSMC4 TIMM44 COA6 GRIA1 NDUFA6 VPS51 TBC1D24 MMS19 RHOT1 PDE2A AP3D1 MFF CUL2 RABGGTB AP2A1 PTGES3 UBE2M ATAD3A BCL2L13 CP PTPRA WNK2 SLC25A24 MLEC PDK3 DOCK4 EIF5 ADGRA1 PALM ACOT9 PREPL DBNL DMD DIRAS2 PDK2 UBE4A YWHAZ SKIC8 RTN4 SLC4A10 WDR1 YWHAG CCT7 VPS35 CRAT PIP5K1C PLPBP RTN3 DBN1 TMX4 AHSG ATP6AP2 SEC31A LSM4 CAMK1D C3 PDHX IDH3G RAB3GAP1 FAM120B SV2B HP PKIA RNASEH2A MAL2 ITPKA OGDHL A2M DERL1 CAMK1 GABRB1 ADO ITIH4 KNG1 NRN1 ORM1 STUB1 TECPR1 NUDC SERPINA1 STK24 PLCL2 SCYL2 CTBP1 DBT MTURN PSMC1
Column: EPI-66-2538-s002.xlsx-S6-Genes

Genes (43): SNCG ACTR1B NEFM UBQLN4 PPP2R5E TPM3 PPFIA1 STXBP5L EPB41L1 KRAS GABRB2 AP2B1 ATL2 CACNA2D2 PIP5K1C SV2B ATP2B2 DLG2 CAMK1D HNRNPDL PRKACB SAR1B ATAD3B CEP170B OPCML RHOC DLG4 GRIA2 RAC1 PPP1R9B TXNRD2 DNAJB4 FYN PCBP3 CADPS2 EIF4A2 ARHGEF7 ORM2 ATP1A1 GGA1 DPP6 HBG2 OGDHL
Column: EPI-66-2538-s002.xlsx-S6-Unnamed_10

Genes (5): KRT14 RAB15 SFN KRT5 TUBB2B
Column: EPI-66-2538-s002.xlsx-S6-Unnamed_24

Genes (6): TUBB4A KRT6A CPNE2 KRT16 YWHAB RAB1A
Column: EPI-66-2538-s002.xlsx-S6-Unnamed_25

Genes (6): TUBB4B KRT17 RAB1B YWHAE CPNE3 KRT79
Column: EPI-66-2538-s002.xlsx-S6-Unnamed_26

Genes (5): CPNE4 RAB8A KRT19 YWHAG TUBB8
Column: EPI-66-2538-s002.xlsx-S6-Unnamed_27

Genes (63): COTL1 SNAP29 CBR4 SEPTIN3 HRAS PALM CXADR TXNRD1 KLK6 CDH13 SERPINE2 PLPPR2 PSMB5 SCO1 PCP4 MTPN NCALD CUTA DGLUCY PTPRZ1 SOD2 ANXA3 AKR1A1 WDR41 PFAS AP3S1 TPRG1L FUBP3 ACTN2 DPP6 BPHL MYO6 ACO2 NTRK3 HBG2 TIMCC CDC37 ZBTB21 APLP1 SHANK2 EIF4H OPCML MTHFD1 CNTNAP2 PSMB4 RABGEF1 ACTG1 NUDT16 TSG101 SDC3 AGPAT5 MOXD1 PDPK1 ECHS1 TRAPPC5 RAN TMEM163 GSTM3 DCC CST3 C1QBP SCAI PIR
Column: EPI-66-2538-s002.xlsx-S7-Genes

Genes (10): CRMP1 NRXN1 ARPP19 PRKAR1A MAP1A MOB1A EFHD1 PPP1R9A ARPC5 AP2A1
Column: EPI-66-2538-s002.xlsx-S7-Unnamed_8

Genes (9): ENSA ARPC5L MOB1B DPYSL3 MAP1B PPP1R9B PRKAR1B EFHD2 AP2A2
Column: EPI-66-2538-s002.xlsx-S7-Unnamed_9

Paper: PMC12290997
